Paper: PMC7463731
Source: Rummagene, which extracts columns of genes from supplementary tables. Genes are given as human symbols even where the study used another organism, and not in the table's order.

Column: cancers-12-02074.nxml--Target_Gene
Caption: which have been connected to EMT in EC, the identified miRNAs are depicted in **Table 2**  MicroRNAs connected to epithelial to mesenchymal transition in endometrial cancer (EC)CPEB1EzrinTPX2LEFTY2TWIST1GPERDNMT1SOX3
Genes (7): CPEB1 GPER1 SOX3 LEFTY2 TWIST1 DNMT1 TPX2
